Paper: PMC11103461
Gene lists read by software from the paper's tables and supplementary files (Rummagene). Names were converted to human gene symbols, whatever the organism studied; row order is not kept.

Column: main.nxml-Table_2-Fractions; mmc1.docx-0-Fractions
Genes (10): ATP5PF F2 F8 F7 F10 F11 F9 F12 F3 F5
